Gene lists read by software from the paper's tables and supplementary files (Rummagene). Names were converted to human gene symbols, whatever the organism studied; row order is not kept.

Genes (24): USP1 USP10 USP11 USP13 USP14 USP15 USP18 USP19 USP20 USP21 USP25 USP3 USP31 USP34 USP35 USP38 USP39 USP4 USP48 USP5 USP53 USP6 USP7 USP8
Column: atm-12-05-90.nxml-Table_2-Regulating_USPs

Paper: PMC11534757
